Paper: PMC9356046
Gene lists read by software from the paper's tables and supplementary files (Rummagene). Names were converted to human gene symbols, whatever the organism studied; row order is not kept.

Column: 41598_2022_17755_MOESM2_ESM.xlsx-miRNA_targets-Molecules; 41598_2022_17755_MOESM2_ESM.xlsx-miRNA_and_miRNA_targets-Molecules
Caption: of miRNA-target mRNAs led to the identification of 14 significantly affected pathways (Supplementary Document **S2**)  Supplementary Information 2
Genes (25): A2M ADAMTS10 CAMK2G CDK4 CHST10 CPM DUSP10 EARS2 FAAH2 FADS2 GPT2 GPX3 GRIN2B ITGA7 LILRB4 MAP3K11 MSR1 NRG1 PALM2AKAP2 PFKFB3 PLAT PODXL RDH12 SLC27A1 TNC

Column: 41598_2022_17755_MOESM1_ESM.xlsx-Supplementary_document_1-Unnamed_2
Caption: NP. The twenty proteins with the largest abs. FC are listed in Supplementary document **S1**  Supplementary Information 1
Genes (30): A1BG ADGRB1 APOA1 ASAH2 ATP6V1G1 C8G DEFA3 DSP DTD1 FAM86B2 HBA1 HMGB1 IGLL5 ITIH1 LBP NPC2 NPIPB9 PLG PLK4 PTMA PTMS RPL15 SERPING1 SLC12A1 SLC9A4 STAG3 SV2B TINAGL1 TTR VCAN

Column: 41598_2022_17755_MOESM3_ESM.xlsx-Sup_document_2-Unnamed_3
Caption: the top 20 protein features 11/20 features exhibited the same prognostic associations (Supplementary Document **S3**)  Supplementary Information 3
Genes (31): A1BG ADGRB1 APOA1 ASAH2 ATP6V1G1 C8G DEFA3 DSP DTD1 FAM86B2 HBA1 HMGB1 IGLL5 ITIH1 LBP NPC2 NPIPB9 PLG PLK4 PTMA PTMS RPL15 SERPING1 SLC12A1 SLC9A4 STAG3 SV2B SYS1 TINAGL1 TTR VCAN

Column: 41598_2022_Article_17755.nxml--Unnamed_0
Caption: tumors and, accordingly, associated with unfavorable outcome in unselected ccRCC (p-value = 1.7E−6) (Table **3**)  Comparative analysis of the prognostic significance of proteins (A) and genes (B) differentially expressed in P and NP low-risk ccRCC, as detected in this multi-omics evaluation and in unselected ccRCC, based on data from The Cancer Genome Atlas as evaluated in https://www.proteinatlas.org and https://xenabrowser.net, respectively(A)TTRDTD1HMGB1TINAGL1C8GSERPING1VCANAPOA1PLGA1BGHBA1RPL15SEPT-2DSPITIH1DEFA3PTMSNPC2ATP6V1G1PTMA
Genes (19): A1BG APOA1 ATP6V1G1 C8G DEFA3 DSP DTD1 HBA1 HMGB1 ITIH1 NPC2 PLG PTMA PTMS RPL15 SERPING1 TINAGL1 TTR VCAN
